Source: Rummagene, which extracts columns of genes from supplementary tables. Genes are given as human symbols even where the study used another organism, and not in the table's order.

Genes (14): SIX2 VNN2 CRABP1 OGN SLC6A20 BMP5 PTGDR SIX1 SPTLC3 SLC26A7 SLC16A12 CLIC6 DSP OMD
Column: ijms-26-08934.nxml-Table_1-Symbol

Genes (9): IL17REL CARNS1 TMEM278 TNIP3 SLCO5A1 SYT2 GPD1 C2CD4D SAXO1
Column: ijms-26-08934.nxml-Table_2-Symbol

Paper: PMC12470059
